Paper: PMC2481487
Gene lists read by software from the paper's tables and supplementary files (Rummagene). Names were converted to human gene symbols, whatever the organism studied; row order is not kept.

Column: bcr2091.nxml--Protein
Caption: putative tumor-associated clones (darker spots) were selected for PCR and sequencing analysis. Among the **1**  Proteins identified by biopanning from a breast cancer cDNA T7 phage libraryKLF17COL6A1GRWD1ASB-9SERAC1RELT
Genes (6): SERAC1 KLF17 COL6A1 RELT GRWD1 ASB9
